Source: Rummagene, which extracts columns of genes from supplementary tables. Genes are given as human symbols even where the study used another organism, and not in the table's order.

Genes (2114): A2ML1, AAR2, AARS1, AASDHPPT, ABCB10, ABCB7, ABCC1, ABCD1, ABCD3, ABCE1, ABCF2, ABCF3, ABHD14B, ABHD17B, ABRACL, ACACA, ACAD10, ACAD8, ACAD9, ACADM, ACADSB, ACADVL, ACAT1, ACAT2, ACIN1, ACLY, ACO1, ACO2, ACOT13, ACOT7, ACOT8, ACOT9, ACP1, ACSL1, ACSL3, ACSL4, ACSL5, ACTB, ACTL6A, ACTN1, ACTN4, ACTR1A, ACTR1B, ACTR2, ACTR3, ADAR, ADGRL3, ADH5, ADK, ADRM1, ADSL, ADSS2, AFG2B, AFG3L2, AGA, AGK, AGL, AGPAT2, AGPAT5, AGPS, AHCTF1, AHCY, AHNAK, AHR, AHSA1, AIFM1, AIMP1, AIMP2, AK2, AK4, AKAP8L, AKR1A1, AKR1C2, ALAD, ALDH16A1, ALDH18A1, ALDH1B1, ALDH1L2, ALDH3A2, ALDH9A1, ALDOA, ALDOC, ALG1, ALG2, ALG5, ALOX12B, ALOX5AP, ALYREF, ANAPC1, ANAPC7, ANKFY1, ANKRD22, ANKRD26, ANKRD27, ANP32A, ANP32B, ANP32E, ANTXR2, ANXA1, ANXA11, ANXA4, ANXA5, ANXA6, ANXA7, AP1M1, AP2A1, AP2M1, AP3B1, AP3S1, APEH, APEX1, API5, APMAP, APOBEC3B, APOD, APOOL, APRT, AQR, ARCN1, ARF6, ARFGEF1, ARG1, ARHGAP45, ARHGDIA, ARHGDIB, ARHGEF1, ARHGEF18, ARHGEF2, ARHGEF6, ARID1A, ARID2, ARL1, ARL8B, ARMC10, ARMC6, ARPC1B, ARPC2, ARPC3, ARPC5, ARPC5L, ARSB, ASAH1, ASF1A, ASMTL, ASNS, ASS1, ATAD3A, ATAD3B, ATG3, ATIC, ATL3, ATM, ATP13A1, ATP13A3, ATP1A1, ATP1A3, ATP1B3, ATP2A2, ATP2A3, ATP2B1, ATP2C1, ATP5F1A, ATP5F1B, ATP5F1C, ATP5ME, ATP5MG, ATP5MK, ATP5PB, ATP5PD, ATP5PF, ATP5PO, ATP6AP2, ATP6V0C, ATP6V0D1, ATP6V0D2, ATP6V1A, ATP6V1B2, ATP6V1E1, ATP6V1H, ATXN10, ATXN2L, AUP1, AURKB, AZGP1, BAG2, BAG6, BANF1, BASP1, BAX, BAZ1B, BCAP31, BCAS2, BCAT1, BCAT2, BCCIP, BCKDHA, BCL2, BDH1, BET1, BKGD, BLMH, BOP1, BPIFB1, BRCA2, BRI3BP, BRIX1, BSG, BST2, BTAF1, BTF3, BTF3L4, BTK, BUB3, BZW1, BZW2, C1QB, C1QBP, C6, C6orf120, CACYBP, CAD, CALML5, CALR, CAND1, CANX, CAP1, CAPG, CAPN1, CAPNS1, CAPRIN1, CAPZA1, CAPZA2, CAPZB, CARD9, CARM1, CARS1, CASP14, CASP3, CAT, CBFB, CBR1, CBX3, CCAR2, CCDC12, CCDC124, CCDC127, CCDC47, CCDC88A, CCT2, CCT3, CCT4, CCT5, CCT6A, CCT7, CCT8, CD180, CD33, CD4, CD74, CDC37, CDC42, CDC45, CDC5L, CDIPT, CDK1, CDK2, CDK5, CDK5RAP3, CDK6, CDKAL1, CDSN, CDV3, CEBPA, CEBPZ, CERS2, CES1, CFD, CFL1, CHAMP1, CHCHD3, CHI3L1, CHLSN, CHMP1A, CHORDC1, CHP1, CHPF2, CHPT1, CIAO2B, CIAPIN1, CIRBP, CISD1, CISD2, CKAP5, CLEC11A, CLIC1, CLINT1, CLN6, CLNS1A, CLPP, CLPTM1, CLPTM1L, CLTA, CLTC, CLTCL1, CLU, CLUH, CMPK1, CMTM6, CNDP2, CNIH4, CNOT1, CNOT7, CNP, COA3, COLGALT1, COMMD9, COMT, COPA, COPB1, COPB2, COPE, COPG1, COPG2, COPS2, COPS3, COPS4, COPS6, COPZ1, COQ2, COQ5, COQ8A, CORO1A, CORO1C, COX15, COX20, COX4I1, COX5A, COX5B, COX6C, COX7A2, COXFA4, CPA4, CPD, CPM, CPNE1, CPNE3, CPOX, CPSF1, CPSF2, CPSF3, CPSF6, CPSF7, CPT1A, CPT2, CRBN, CRKL, CRNKL1, CS, CSDE1, CSE1L, CSNK2B, CSRP1, CST3, CST6, CSTA, CSTB, CTBP1, CTDSP1, CTPS1, CTSA, CTSB, CTSC, CTSD, CTSG, CTSH, CTSS, CTSV, CTSZ, CUL1, CUL2, CUL3, CUL5, CUTA, CWC27, CYB5A, CYB5B, CYB5R3, CYBA, CYBC1, CYC1, CYCS, CYFIP1, CYP1A1, CYRIA, CYRIB, DAAM1, DAD1, DAP3, DARS1, DAZAP1, DBI, DBN1, DBNL, DCAF7, DCAKD, DCD, DCK, DCPS, DCTN1, DCTN2, DCTPP1, DCUN1D2, DDB1, DDOST, DDX1, DDX17, DDX18, DDX20, DDX21, DDX27, DDX39B, DDX3X, DDX3Y, DDX41, DDX42, DDX46, DDX5, DDX50, DDX6, DECR1, DECR2, DEK, DENND3, DENND4A, DERA, DERL1, DERL2, DGKE, DHCR24, DHCR7, DHRS7, DHRS7B, DHX15, DHX30, DHX9, DIABLO, DIAPH1, DIMT1, DLAT, DLD, DLST, DMAC1, DMBT1, DNAAF5, DNAJA1, DNAJA2, DNAJA3, DNAJB1, DNAJB11, DNAJB12, DNAJC10, DNAJC11, DNAJC13, DNAJC19, DNAJC30, DNAJC7, DNAJC8, DNAJC9, DNM1L, DNM2, DNMT1, DNPEP, DNPH1, DNTTIP1, DOCK10, DOCK2, DOCK8, DOP1B, DPM1, DPP3, DPP4, DPP9, DPYSL2, DR1, DRG1, DSC1, DSC3, DSG1, DSP, DST, DSTN, DTD1, DTWD1, DTYMK, DUSP23, DUSP3, DUT, DYNC1H1, DYNC1I2, DYNC1LI1, DYNC1LI2, DYNLL1, DYNLT1, EARS2, EBNA1BP2, ECD, ECH1, ECHDC1, ECM1, EDEM3, EDF1, EEA1, EEF1A2, EEF1B2, EEF1D, EEF1G, EEF2, EEFSEC, EFHD2, EFTUD2, EHD4, EIF2B1, EIF2B2, EIF2B3, EIF2B4, EIF2B5, EIF2S1, EIF2S2, EIF3A, EIF3B, EIF3D, EIF3E, EIF3F, EIF3G, EIF3I, EIF3J, EIF3K, EIF3L, EIF3M, EIF4A1, EIF4A2, EIF4A3, EIF4E, EIF4G1, EIF4G2, EIF4H, EIF5B, EIF6, ELAC2, ELAVL1, ELOB, ELOC, ELOVL1, ELOVL5, ELP1, ELP3, EMC1, EMC7, EMD, EMILIN2, ENO1, EPHB3, EPRS1, ERAP1, ERGIC1, ERH, ERLIN1, ERLIN2, ERP29, ERP44, ESYT1, ESYT2, ETF1, ETFA, ETFB, ETHE1, EWSR1, EXOC1, EXOC3, EXOC4, EXOSC10, EXOSC2, EXOSC3, EXOSC4, EXOSC6, EXOSC7, EXOSC8, EXOSC9, EZR, FABP5, FADS1, FADS2, FAF2, FAH, FAHD1, FAM162A, FAM91A1, FANCI, FANCM, FAR1, FARSA, FARSB, FASN, FASTKD2, FASTKD3, FASTKD4, FASTKD5, FAU, FBL, FBLL1, FCSK, FDFT1, FDPS, FEN1, FERMT3, FH, FIP1L1, FIS1, FKBP15, FKBP3, FKBP4, FKBP5, FKBP8, FLII, FLNA, FLNB, FLNC, FLOT1, FLOT2, FLT3, FMNL1, FRG1, FRY, FRYL, FSCN1, FTL, FTO, FTSJ1, FTSJ3, FUBP1, FUBP3, FUS, FUT4, FXR1, FXR2, G3BP1, G3BP2, G6PD, GAA, GADD45GIP1, GALK1, GAN, GANAB, GAPDH, GAPVD1, GART, GATD3, GBA1, GBE1, GBF1, GBP5, GBP6, GCAT, GCDH, GCN1, GDI2, GDPD3, GEMIN4, GEMIN5, GEMIN6, GEMIN7, GET3, GFM1, GFPT1, GGCT, GGH, GIGYF2, GIPC1, GLA, GLB1, GLG1, GLO1, GLOD4, GLRX, GLRX5, GLS, GLT8D1, GLYR1, GMDS, GMIP, GMPPA, GMPS, GNA13, GNAI2, GNAI3, GNB1, GNL3, GNS, GOLGA3, GOLGB1, GOLIM4, GOLT1B, GOT2, GPAA1, GPI, GPN1, GPX1, GRB2, GRHPR, GRN, GRPEL1, GRSF1, GRWD1, GSDMA, GSR, GSS, GSTK1, GSTO1, GSTP1, GTF2I, GTF3C3, GTPBP4, GUCY2D, GYG1, GYS1, H1-10, H1-2, H1-3, H1-4, H1-5, H3-7, H4C1, HACD3, HACL2, HADH, HADHA, HADHB, HAL, HARS1, HAT1, HAX1, HCFC1, HCLS1, HDAC1, HDHD5, HDLBP, HEATR1, HEATR5B, HEBP2, HECTD3, HELZ, HERC2, HERC4, HEXB, HGH1, HIGD1A, HIGD2A, HINT1, HK1, HK2, HLA-B, HM13, HMGA1, HMGB1, HMGB3, HMMR, HMOX1, HNRNPA0, HNRNPA2B1, HNRNPA3, HNRNPAB, HNRNPD, HNRNPDL, HNRNPF, HNRNPH1, HNRNPH2, HNRNPH3, HNRNPK, HNRNPL, HNRNPM, HNRNPR, HNRNPU, HNRNPUL1, HP1BP3, HPRT1, HPS6, HS2ST1, HSD11B1, HSD17B10, HSD17B11, HSD17B12, HSD17B4, HSD17B7, HSD17B8, HSP90AA1, HSP90AB1, HSP90B1, HSPA14, HSPA1A, HSPA2, HSPA4, HSPA4L, HSPA5, HSPA6, HSPA8, HSPA9, HSPB1, HSPBP1, HSPD1, HSPE1, HSPH1, HUWE1, HYOU1, IARS1, IARS2, ICAM1, ICMT, IDH1, IDH2, IDH3A, IDH3B, IDH3G, IDI1, IFT25, IGBP1, IGF2BP1, IGF2BP2, IGF2R, IK, IKZF1, IL1RAP, IL36G, IL3RA, IL4I1, ILF2, ILF3, IMMT, IMP3, IMPA1, IMPA2, IMPDH1, IMPDH2, INF2, INTS1, INTS11, INTS2, INTS4, INTS8, INTS9, IPO4, IPO7, IPO9, IQGAP1, IQGAP2, IRAK3, ISOC2, ISY1, ITGA5, ITGAL, ITGAM, ITGB1, ITGB2, ITGB6, ITM2C, ITPA, ITPR1, JAK1, JPT1, JUND, JUP, KARS1, KCMF1, KCNAB2, KDELR1, KDM1A, KEAP1, KGD4, KHDRBS1, KHSRP, KIDINS220, KIF11, KLHDC10, KLHL22, KLHL26, KLK5, KLK7, KNTC1, KPLCE, KPNB1, KPRP, KRT17, KRT19, KRT2, KRT6B, KRTCAP2, KTN1, LACTB, LAMP1, LAMP2, LAMTOR1, LANCL1, LAP3, LARP1, LARS1, LAS1L, LASP1, LBR, LCN1, LCP1, LDHA, LDHB, LGALS1, LGALS7, LGALS8, LGALS9, LIG3, LMAN1, LMAN2, LMNA, LMNB1, LMNB2, LMO7, LNPEP, LONP1, LPCAT1, LPXN, LRCH4, LRPPRC, LRRC47, LRRC59, LRRFIP1, LSM1, LSM12, LSM14A, LSM2, LSM3, LSM4, LSP1, LTF, LTN1, LYAR, LYN, LYPLA1, LYPLAL1, LYZ, M6PR, MACF1, MACROH2A1, MAD2L1, MADD, MAGOH, MAGOHB, MAGT1, MAN1B1, MAN2B1, MANF, MAP1S, MAP2K2, MAP2K3, MAP2K7, MAP3K4, MAP4, MAPK1, MAPK14, MAPK1IP1L, MAPRE1, MAPRE2, MAT2A, MAT2B, MATR3, MBLAC2, MBOAT7, MCM2, MCM3, MCM4, MCM5, MCM6, MCM7, MCU, MDH1, MDH2, MDN1, ME2, MED16, MED20, MED23, MED25, MEF2D, MEMO1, METAP1, METTL13, METTL15, MFAP1, MFN1, MFN2, MGAT2, MGST1, MGST2, MGST3, MIF, MIMS1, MKI67, MKKS, MLC1, MLEC, MLF2, MLH1, MMP14, MMS19, MMUT, MNDA, MOGS, MON2, MPC2, MPRIP, MRE11, MRI1, MRPL1, MRPL11, MRPL12, MRPL13, MRPL14, MRPL15, MRPL17, MRPL18, MRPL19, MRPL22, MRPL23, MRPL27, MRPL28, MRPL37, MRPL38, MRPL39, MRPL4, MRPL40, MRPL43, MRPL44, MRPL45, MRPL48, MRPL49, MRPL53, MRPL58, MRPS10, MRPS14, MRPS15, MRPS16, MRPS21, MRPS22, MRPS23, MRPS25, MRPS26, MRPS27, MRPS28, MRPS30, MRPS35, MRPS7, MRTO4, MSH2, MSH6, MSN, MT-ATP6, MT-CO2, MT-ND1, MT-ND5, MTAP, MTCH2, MTDH, MTHFD1, MTHFD1L, MTHFD2, MTOR, MTPAP, MTPN, MTREX, MUC5B, MVP, MX2, MYADM, MYBBP1A, MYCBP2, MYDGF, MYH10, MYH14, MYH9, MYO18A, MYO19, MYO1C, MYO1D, MYO1E, MYO1F, MYO1G, MYO9B, N4BP2L2, NAA10, NACA, NANS, NAP1L1, NAP1L4, NAPA, NARS1, NAT10, NBAS, NBEAL2, NCAM1, NCAPD3, NCAPG, NCAPG2, NCAPH, NCBP1, NCCRP1, NCDN, NCKAP1L, NCLN, NCSTN, NDRG1, NDUFA10, NDUFA11, NDUFA12, NDUFA13, NDUFA2, NDUFA6, NDUFA8, NDUFAF3, NDUFB10, NDUFB3, NDUFB4, NDUFB8, NDUFB9, NDUFC2, NDUFS1, NDUFS2, NDUFS3, NDUFS6, NDUFS7, NDUFV1, NDUFV2, NEK6, NEK7, NEK9, NEU2, NF1, NGDN, NHP2, NIFK, NIP7, NIPSNAP1, NIT2, NME3, NNT, NOC3L, NOC4L, NOL11, NONO, NOP10, NOP2, NOP56, NOP58, NOSIP, NPEPPS, NPM1, NPM3, NRDC, NRP1, NSF, NSUN2, NSUN4, NSUN5, NT5DC2, NTMT1, NTPCR, NUAK2, NUBP2, NUBPL, NUCLEOLIN, NUDC, NUDT1, NUDT21, NUDT5, NUMA1, NUP107, NUP133, NUP155, NUP160, NUP188, NUP205, NUP210, NUP214, NUP37, NUP43, NUP85, NUP93, NUP98, OASL, OCIAD1, OGDH, OGFR, OGT, OLA1, OPA1, ORAI1, OSBPL8, OSGEP, OSTC, OSTF1, OTUB1, OTUD6B, P4HA1, P4HB, PA2G4, PABPC1, PABPC4, PABPN1, PAFAH1B1, PAFAH1B3, PAG1, PAICS, PAK2, PAM16, PARK7, PARP1, PARP4, PBDC1, PBRM1, PC, PCBD1, PCBP1, PCBP2, PCMT1, PCMTD1, PCMTD2, PCNA, PDAP1, PDCD10, PDCD11, PDCD2L, PDCD5, PDCD6, PDCD6IP, PDE12, PDE4DIP, PDHA1, PDHB, PDHX, PDIA3, PDIA4, PDIA6, PDK1, PDK3, PDLIM1, PDP1, PDS5A, PDS5B, PDXDC1, PDXK, PEBP1, PEDS1, PELP1, PEPD, PEX3, PEX6, PFAS, PFDN2, PFDN6, PFKL, PFKM, PFKP, PFN1, PGAM5, PGD, PGK1, PGLS, PGRMC1, PGRMC2, PHAX, PHB1, PHB2, PHGDH, PHKA2, PHKB, PI4KA, PIEZO1, PIGG, PIGK, PIGR, PIGS, PIGU, PIH1D1, PIK3AP1, PIK3R1, PIK3R4, PIN1, PIP, PIP4P1, PITHD1, PITPNB, PKM, PLAA, PLBD1, PLD3, PLEC, PLEK, PLEKHG3, PLIN3, PLOD1, PLOD3, PLPBP, PMPCA, PMS1, PNKD, PNO1, PNP, PNPLA6, PNPT1, POF1B, POGZ, POLD1, POLD2, POLD3, POLDIP2, POLE3, POLR1A, POLR1B, POLR1C, POLR2A, POLR2B, POLR2C, POLR2E, POLR2H, POLRMT, PON2, POR, PPA1, PPAN, PPAT, PPIA, PPIB, PPIE, PPIF, PPIH, PPIL1, PPM1F, PPM1G, PPP1CA, PPP1CB, PPP1CC, PPP1R7, PPP1R9B, PPP2R1A, PPP4C, PPP5C, PPP6C, PPP6R1, PPT1, PRAF2, PRCP, PRDX1, PRDX2, PRDX3, PRDX4, PRDX5, PRDX6, PRKCD, PRKCSH, PRKDC, PRKRA, PRMT1, PRMT5, PRPF19, PRPF3, PRPF39, PRPF4, PRPF6, PRPF8, PRPSAP1, PRTN3, PSAT1, PSMA1, PSMA2, PSMA3, PSMA4, PSMA5, PSMA6, PSMB1, PSMB2, PSMB3, PSMB4, PSMB5, PSMB6, PSMB7, PSMB8, PSMC1, PSMC2, PSMC3, PSMC4, PSMC5, PSMC6, PSMD1, PSMD11, PSMD12, PSMD13, PSMD14, PSMD2, PSMD3, PSMD5, PSMD6, PSMD7, PSMD8, PSME1, PSME2, PSME3, PSPC1, PTBP1, PTCD3, PTDSS1, PTGES2, PTGR3, PTK2B, PTMA, PTPN1, PTPN23, PTPN6, PTPN7, PTPRE, PTRH2, PTTG1IP, PUF60, PURA, PUS1, PUS7, PWP2, PYCARD, PYCR1, PYCR2, PYCR3, PYGB, PYGL, QKI, QPCT, QSOX1, QTRT1, QTRT2, RAB11FIP1, RAB14, RAB18, RAB1A, RAB27A, RAB2A, RAB32, RAB3GAP2, RAB5A, RAB5B, RAB5C, RAB7A, RAB8A, RAB8B, RAB9A, RABGAP1L, RABL3, RAC1, RAC2, RACK1, RAD21, RAD50, RAD51, RAD51C, RAE1, RALY, RAMAC, RAN, RANBP1, RANBP2, RANBP9, RANGAP1, RAP1GAP, RAP1GDS1, RAP2C, RARS1, RARS2, RASAL3, RASGRP2, RB1, RBBP4, RBBP7, RBM14, RBM25, RBM28, RBM3, RBM39, RBM42, RBM8A, RBMX, RBMXL1, RBX1, RCC1, RCC2, RCCD1, RCHY1, RCL1, RCN2, RCN3, RDH11, REEP6, RER1, RFC2, RFC3, RFC4, RFC5, RFLNB, RFT1, RGS19, RHEB, RHOF, RHOG, RHOT2, RICTOR, RIF1, RIMOC1, RMDN3, RMND1, RNASE7, RNASEL, RNASET2, RNF213, RNGTT, RNH1, RNPEP, RO60, ROR2, RPA1, RPA2, RPA3, RPAP1, RPF2, RPIA, RPL10, RPL10A, RPL11, RPL12, RPL13, RPL14, RPL15, RPL17, RPL18, RPL18A, RPL19, RPL21, RPL22, RPL22L1, RPL23, RPL23A, RPL24, RPL27, RPL27A, RPL28, RPL3, RPL30, RPL31, RPL32, RPL34, RPL35, RPL35A, RPL36, RPL37A, RPL38, RPL4, RPL5, RPL6, RPL7, RPL7A, RPL8, RPL9, RPLP1, RPLP2, RPN1, RPN2, RPS11, RPS12, RPS13, RPS14, RPS15, RPS15A, RPS16, RPS18, RPS19, RPS2, RPS20, RPS21, RPS23, RPS24, RPS25, RPS27, RPS27L, RPS28, RPS29, RPS3, RPS3A, RPS4X, RPS4Y1, RPS5, RPS6, RPS6KA3, RPS7, RPS8, RPS9, RPTOR, RRAS, RRBP1, RRM1, RRM2, RRM2B, RRP15, RRS1, RSL1D1, RTCB, RTN4, RTRAF, RUNX1, RUVBL1, RUVBL2, S100A11, S100A14, S100A16, S100A4, S100A7, S100A8, S100A9, SACK1H, SACS, SAE1, SAMHD1, SAMM50, SAP18, SARNP, SART1, SART3, SBSN, SCAMP1, SCAMP2, SCAMP3, SCCPDH, SCD, SCFD1, SCO1, SCO2, SCP2, SDCBP, SDF2L1, SDF4, SDHA, SDHB, SDR9C7, SEC11A, SEC13, SEC16A, SEC22B, SEC23B, SEC24C, SEC24D, SEC31A, SEC63, SEL1L, SELENOI, SEMA4C, SENP3, SERBP1, SERPINA1, SERPINA12, SERPINB1, SERPINB12, SERPINB13, SERPINB3, SERPINB6, SERPINB7, SERPINB8, SERPINB9, SERPINH1, SF1, SF3A1, SF3A2, SF3A3, SF3B1, SF3B2, SF3B3, SF3B4, SF3B5, SF3B6, SFN, SFPQ, SFXN1, SFXN3, SGTA, SH3BGRL3, SHCBP1, SHISAL1, SHKBP1, SHMT2, SHPK, SHROOM3, SIGMAR1, SIRAL1, SKIC2, SKIC3, SKIC8, SKP1, SLC16A1, SLC16A3, SLC1A4, SLC1A5, SLC25A1, SLC25A11, SLC25A12, SLC25A13, SLC25A20, SLC25A24, SLC25A3, SLC25A32, SLC25A5, SLC25A6, SLC26A6, SLC27A1, SLC27A4, SLC2A1, SLC2A5, SLC31A1, SLC35B2, SLC35E1, SLC37A4, SLC38A10, SLC38A2, SLC38A5, SLC39A11, SLC39A14, SLC39A3, SLC3A2, SLC43A3, SLC44A1, SLC4A2, SLC5A6, SLC75A1, SLC7A1, SLC7A5, SLC7A6, SLIRP, SMARCA2, SMARCA4, SMARCA5, SMARCB1, SMARCC1, SMARCC2, SMARCE1, SMC1A, SMC2, SMC3, SMC4, SMCHD1, SMN1, SMR3B, SMU1, SMYD3, SNAP23, SNAPIN, SND1, SNRNP200, SNRNP40, SNRPA, SNRPA1, SNRPB2, SNRPD1, SNRPD2, SNRPD3, SNRPE, SNRPF, SNU13, SNW1, SNX5, SOD1, SOD2, SON, SORBS2, SORD, SPART, SPC24, SPCS2, SPN, SPNS1, SPR, SPTAN1, SPTBN1, SPTLC1, SPTLC2, SQOR, SQSTM1, SRBD1, SRM, SRP14, SRP72, SRP9, SRPK1, SRPRB, SRRM2, SRRT, SRSF1, SRSF3, SRSF7, SRSF9, SSB, SSBP1, SSR1, SSR3, SSR4, SSRP1, STAG2, STARD3NL, STAT1, STAT3, STAU1, STIM1, STING1, STIP1, STK11IP, STK17B, STK4, STMN1, STOM, STOML2, STRAP, STRBP, STT3A, STT3B, STX7, SUB1, SUCLG1, SUCLG2, SUGP2, SUGT1, SUN2, SUPT16H, SUPT5H, SURF1, SURF4, SUZ12, SVIL, SYF2, SYMPK, SYNCRIP, SYNE3, SYNGR1, SYNPO, SYPL1, TADA2B, TAF15, TAGLN2, TALDO1, TAMM41, TAP2, TARDBP, TARS1, TARS2, TBC1D15, TBC1D5, TBC1D9B, TBCA, TBCB, TBCD, TBL2, TBL3, TBXAS1, TCEA1, TCERG1, TCOF1, TCP1, TDG, TECR, TELO2, TEX10, TFAM, TFB2M, TFG, TFRC, TGFB1, TGM1, TGM3, TGM5, THADA, THEM6, THOC1, THOC2, THOC6, THOC7, THOP1, THTPA, THUMPD3, TIA1, TIMM17B, TIMM21, TIMM22, TIMM29, TIMM44, TIMM50, TIMMDC1, TIMP1, TK1, TKT, TLN1, TLR2, TM7SF2, TM9SF3, TM9SF4, TMA16, TMCO1, TMED1, TMED10, TMED2, TMED4, TMED9, TMEM109, TMEM11, TMEM126A, TMEM131, TMEM147, TMEM161A, TMEM165, TMEM186, TMEM201, TMEM233, TMEM33, TMEM43, TMEM70, TMEM97, TMOD3, TMPO, TMT1B, TMX3, TNFAIP2, TNPO3, TOMM20, TOMM22, TOMM34, TOMM40, TOMM70, TOP1, TOP2A, TOP2B, TOR1AIP1, TOR1AIP2, TOR1B, TOR2A, TOR4A, TP53, TP53BP1, TPD52, TPI1, TPM3, TPM4, TPP1, TPP2, TPR, TPT1, TRA2A, TRA2B, TRABD, TRAM1, TRAP1, TRAPPC3, TRAPPC5, TREM1, TRIM21, TRIM25, TRIM28, TRIP11, TRIP12, TRIP13, TRMT10C, TRNAU1AP, TRRAP, TSC2, TSFM, TSN, TSR1, TTC1, TTC21B, TTC27, TTF2, TTLL12, TUBA1B, TUBA4A, TUBA8, TUBAL3, TUBB, TUBB3, TUBB4B, TUBB6, TUBGCP3, TUFM, TWF1, TWF2, TXN, TXNDC12, TXNDC17, TXNDC5, TXNL1, TYK2, TYMP, TYROBP, U2SURP, UACA, UAP1, UBA1, UBA2, UBAC2, UBAP2L, UBE2G2, UBE2L3, UBE2S, UBE3A, UBE3C, UBE4A, UBIAD1, UBR1, UBR4, UBR5, UBXN1, UCHL5, UCK2, UGGT1, UGP2, UNC45A, UNC50, UPF1, UQCC5, UQCR10, UQCRB, UQCRC1, UQCRC2, UQCRQ, URB1, USO1, USP10, USP14, USP15, USP2, USP5, USP7, UTP20, UTP6, VAMP8, VAPA, VARS1, VASP, VAT1, VBP1, VCL, VCP, VDAC1, VDAC2, VDAC3, VIM, VPS26A, VPS29, VPS33A, VPS35, VPS52, VPS53, VTA1, VWA5A, VWA5B2, WAPL, WARS1, WASHC4, WASHC5, WBP11, WDFY4, WDR1, WDR12, WDR18, WDR36, WDR75, WDR82, XAB2, XIRP1, XPO1, XPO5, XPO7, XPOT, XRCC5, XRCC6, XRN2, XTBD1, XYLT2, YARS1, YBX1, YBX3, YIF1B, YIPF4, YIPF6, YME1L1, YTHDF2, YTHDF3, YWHAB, YWHAE, YWHAG, YWHAH, YWHAQ, YWHAZ, ZC3HAV1, ZDHHC18, ZFPL1, ZG16B, ZNF207, ZNF326, ZW10, ZYG11B, ZYX, ZZEF1
Column: 41388_2022_2450_MOESM2_ESM.xlsx-Marbostat-100-Gene_names
Caption: identified and considered by either increased abundance (>2-fold) or new binding to tubulin after M-**1**  Supplemental Table 1

Paper: PMC9525236
